Paper: PMC11992055
Source: Rummagene, which extracts columns of genes from supplementary tables. Genes are given as human symbols even where the study used another organism, and not in the table's order.

Column: 41467_2025_58807_MOESM1_ESM.pdf-61-TRIM
Genes (36): PML, TRIM39, TRIM8, TRIM25, TRIM32, MID1, TRIM22, TRIM9, TRIM28, TRIM5, TRIM40, TRIM23, TRIM42, MID2, TRIM34, TRIM7, TRIM36, TRIM13, TRIM11, TRIM31, TRIM6, TRIM41, TRIM26, TRIM4, TRIM21, TRIM37, TRIM17, TRIM15, TRIM24, TRIM33, TRIM38, TRIM2, TRIM35, TRIM10, TRIM3, TRIM27

Column: 41467_2025_58807_MOESM1_ESM.pdf-62-TRIM43
Genes (29): TRIM61, TRIM56, TRIM74, TRIM67, TRIM69, TRIM62, TRIM52, TRIM68, TRIM75, TRIM47, TRIM49, TRIM58, TRIM65, TRIM64, TRIM55, TRIM54, TRIM46, TRIM71, TRIM63, TRIM48, TRIM59, TRIM77, TRIM60, TRIM45, TRIM51, TRIML1, TRIM73, TRIM50, TRIM72
